Paper: PMC10860878
Source: Rummagene, which extracts columns of genes from supplementary tables. Genes are given as human symbols even where the study used another organism, and not in the table's order.

Column: main.nxml-Table_6-Haplotype
Genes (8): KRT83, KRT34, KRT31, KRT37, KRT84, KRT35, KRT38, KRT36
